Source: Rummagene, which extracts columns of genes from supplementary tables. Genes are given as human symbols even where the study used another organism, and not in the table's order.

Genes (17): TET2, SETDB1, NOX4, MX2, ANXA9, ATM, TYR, MAP1LC3A, CDK10, EYS, ADAMTS12, CLPTM1L, DOCK3, NID1, MTAP, CASP10, PARP1
Column: main.nxml--Associated_gene
Caption: were significantly associated with DNA methylation changes in skin (P < 1 × 10−5, **Table 3**)  Strongest CpG association per GWAS SNPCLPTM1L–MX2SETDB1CDK10NID1CENPBD1;AFG3L1MAP1LC3ACASP10PARP1DOCK3ANXA9ADAMTS12ATMTET2TYRMTAPNOX4EYS

Genes (19): FTO, TET2, CDKN2A, ACTRT3, SLC45A2, MTAP, MX2, ATM, EYS, PLA2G6, MC1R, PIGU, NID1, ANXA9, ASIP, CASP8, PARP1, DOCK3, TYR
Column: main.nxml--Reported_genes

Paper: PMC5754330
